Paper: PMC4541929
Source: Rummagene, which extracts columns of genes from supplementary tables. Genes are given as human symbols even where the study used another organism, and not in the table's order.

Column: sensors-15-17195.nxml--No
Caption: (wearable sensor or smartphone) techniques [26,27] widely. We selected thirteen primitive actions listed in **Table 1**  Thirteen selected primitive full-body actions in daily lifeAC1AC2AC3AC4AC5AC6AC7AC8AC9AC10AC11AC12AC13
Genes (9): ADCY4 ADCY6 ADCY2 ADCY3 ADCY1 ADCY9 ADCY5 ADCY8 ADCY7
